Paper: PMC12727275
Gene lists read by software from the paper's tables and supplementary files (Rummagene). Names were converted to human gene symbols, whatever the organism studied; row order is not kept.

Column: crc-25-0507_supplementary_table_s13_suppst13.docx-0-Protein
Genes (22): FGA F13A1 PROS1 KLKB1 SERPING1 F11 KNG1 C6 F10 SERPINC1 C7 C9 FGG CLU F2 C8G C8A F9 F12 C1S PROC FGB

Column: crc-25-0507_supplementary_table_s14_suppst14.docx-0-Protein
Genes (18): PGK1 MDH2 LBP CAT IDH1 ENO1 PRPS1 ECHS1 AGT HADHA GTPBP1 MDH1 PFKP ALDOA IDH2 ALDOB GLUD1 TALDO1
